Paper: PMC10605982
Gene lists read by software from the paper's tables and supplementary files (Rummagene). Names were converted to human gene symbols, whatever the organism studied; row order is not kept.

Column: 12864_2023_Article_9751.nxml--darkorange
Caption: the GS as a function of FCR. The top genes are listed in Table **3**  Top genes in the molecular modules related to FCRIGDCC3TMEM14CKIAA0247HRH1HTR7AFF1ZUFSPLDB3PROX1ACVR2BDGKALUMTBC1D19
Genes (6): BMP6, DNAJB9, METTL27, PADI2, SERHL2, TAOK3

Column: 12864_2023_Article_9751.nxml--darkred
Caption: the GS as a function of FCR. The top genes are listed in Table **3**  Top genes in the molecular modules related to FCRIGDCC3TMEM14CKIAA0247HRH1HTR7AFF1ZUFSPLDB3PROX1ACVR2BDGKALUMTBC1D19
Genes (14): CCR3, CD300C, EEIG1, EIF1B, KRTCAP3, PIGL, PLA2G12A, POLB, RPL14, SLC46A2, SLCO2B1, TMEM52B, WWP1, ZFAND6

Column: 12864_2023_Article_9751.nxml--lightcyan
Caption: the GS as a function of FCR. The top genes are listed in Table **3**  Top genes in the molecular modules related to FCRIGDCC3TMEM14CKIAA0247HRH1HTR7AFF1ZUFSPLDB3PROX1ACVR2BDGKALUMTBC1D19
Genes (13): C4BPB, CBR3, DDC, EBF1, ELL3, HMG20A, HTRA1, ITGAD, KATNIP, MS4A1, MYBL1, PIKFYVE, RALGPS2

Column: 12864_2023_Article_9751.nxml--royalblue
Caption: the GS as a function of FCR. The top genes are listed in Table **3**  Top genes in the molecular modules related to FCRIGDCC3TMEM14CKIAA0247HRH1HTR7AFF1ZUFSPLDB3PROX1ACVR2BDGKALUMTBC1D19
Genes (15): CCR7, EPHB6, FMNL3, IZUMO4, LPAR3, NIPSNAP3A, NIPSNAP3B, NPY, POFUT1, PPP1R26, PTTG1, SKAP1, SLC4A11, STRN, ZCCHC10

Column: 12864_2023_Article_9751.nxml--violet
Caption: the GS as a function of FCR. The top genes are listed in Table **3**  Top genes in the molecular modules related to FCRIGDCC3TMEM14CKIAA0247HRH1HTR7AFF1ZUFSPLDB3PROX1ACVR2BDGKALUMTBC1D19
Genes (5): HSPA1B, MED8, MUC4, P2RY1, SLPI

Column: 12864_2023_Article_9751.nxml--white
Caption: the GS as a function of FCR. The top genes are listed in Table **3**  Top genes in the molecular modules related to FCRIGDCC3TMEM14CKIAA0247HRH1HTR7AFF1ZUFSPLDB3PROX1ACVR2BDGKALUMTBC1D19
Genes (13): ACVR2B, AFF1, DGKA, HRH1, HTR7, IGDCC3, LDB3, LUM, PROX1, SUSD6, TBC1D19, TMEM14C, ZUP1
